Paper: PMC12779556
Gene lists read by software from the paper's tables and supplementary files (Rummagene). Names were converted to human gene symbols, whatever the organism studied; row order is not kept.

Column: 41593_2025_2101_MOESM2_ESM.xlsx-Gautier_Chat_vs_Chat--Gautier_et_al_-_Chat_vs_Chat-
Genes (1717): AAK1, AASDHPPT, ABAT, ABCA10, ABCA6, ABCA9, ABCC3, ABCC5, ABCC8, ABCC9, ABHD14A, ABHD2, ABHD3, ABI2, ABL2, ABLIM1, ABTB3, ACER3, ACLY, ACSL3, ACSL4, ACSL6, ACTB, ACTN1, ACTN2, ACVR1, ACVR2A, ADAM12, ADAM19, ADAM22, ADAM23, ADAM32, ADAM9, ADAMTS6, ADAMTSL1, ADAR, ADARB1, ADCY5, ADCY8, ADCYAP1R1, ADD2, ADGRG1, ADGRV1, ADRA1B, AEBP2, AFDN, AFF1, AFF2, AFF3, AGAP1, AGBL1, AGBL3, AGFG1, AGO2, AGO3, AGPS, AGTPBP1, AHCTF1, AHNAK2, AIG1, AIM2, AJAP1, AK5, AKAP11, AKAP6, ALCAM, ALK, ALMS1, ALS2, AMD1, AMMECR1, AMN1, AMPD3, AMPH, AMTN, ANGPT1, ANK2, ANK3, ANKFN1, ANKIB1, ANKRD12, ANKRD17, ANKRD26, ANKRD29, ANKRD30BL, ANKRD50, ANKRD55, ANKRD7, ANKS1B, ANO3, ANOS1, ANXA2, ANXA6, AOPEP, AP4S1, APLP1, APLP2, ARFGEF1, ARHGAP12, ARHGAP18, ARHGAP22, ARHGAP36, ARHGAP42, ARHGAP44, ARHGAP6, ARHGEF10L, ARID1B, ARID4A, ARID5B, ARL15, ARL3, ARL6IP1, ARL6IP5, ARL8B, ARMCX3, ARNT2, ASAP1, ASH1L, ASPH, ASXL3, ATCAY, ATP10B, ATP10D, ATP1B2, ATP2B1, ATP2B4, ATP6AP1, ATP6AP2, ATP6V0B, ATP6V0C, ATP6V1D, ATP8A1, ATP8B4, ATP9A, ATR, ATRNL1, ATRX, AUH, B3GALNT1, B3GAT2, B4GALT6, B4GAT1, BACH2, BAIAP3, BASP1, BBS5, BBS9, BCAP29, BCAP31, BCAT1, BCL11A, BCL11B, BCL6, BCLAF1, BCO2, BEND7, BEX1, BEX2, BEX3, BEX4, BICC1, BICD1, BLTP1, BMERB1, BMP2K, BRINP1, BRINP3, BRWD3, BSCL2, BTBD3, BTBD9, BTNL9, C11orf87, C1QTNF4, C1orf21, C2orf80, C9orf72, CA10, CA11, CABP7, CACNA1A, CACNA1C, CACNA1D, CACNA1E, CACNA1I, CACNA2D1, CACNA2D2, CACNB4, CACNG3, CACNG4, CACNG8, CADM1, CADM2, CADM3, CALB1, CALB2, CALCA, CALCB, CALM1, CALM2, CALN1, CALY, CAMK2A, CAMK2B, CAMK2D, CAMK2G, CAMK2N1, CAMK2N2, CAMK4, CAMKMT, CAMKV, CAND1, CANX, CAP2, CAPN2, CAPS2, CARD19, CASD1, CASK, CAST, CATSPERT, CBL, CBLB, CBX1, CBX5, CCDC102B, CCDC178, CCDC191, CCDC30, CCDC66, CCDC85A, CCDC88A, CCDC92, CCK, CCNH, CCNI, CCNY, CCPG1, CCSAP, CCSER1, CCSER2, CCT7, CD200, CD24, CD47, CD55, CD81, CDC42SE2, CDC50A, CDC73, CDH12, CDH13, CDH18, CDH2, CDH20, CDH7, CDH8, CDHR3, CDK14, CDK19, CDK5R1, CDK6, CDON, CDS2, CECR2, CELF2, CELF4, CELF5, CEMIP, CENPC, CEP126, CERS6, CFAP299, CFAP61, CFAP91, CFL1, CHAT, CHD5, CHD6, CHD9, CHGB, CHL1, CHRM2, CHRM3, CHSY3, CIRBP, CIT, CKB, CKMT1B, CKMT2, CLCN5, CLEC16A, CLIC5, CLOCK, CLSTN2, CLTA, CLVS1, CLVS2, CMIP, CNGB1, CNIH3, CNKSR2, CNOT1, CNPY2, CNTN3, CNTN4, CNTN6, CNTNAP3, CNTNAP3B, CNTNAP4, CNTNAP5, COCH, COL12A1, COL14A1, COL19A1, COL1A1, COL21A1, COL25A1, COL4A2, COL4A5, COL7A1, COLGALT2, CORO1C, COXFA4, CPE, CPEB1, CPLX1, CPLX2, CPNE5, CPNE8, CPNE9, CPQ, CPSF6, CPT1A, CRACD, CRBN, CREB3L2, CREB5, CREG1, CREG2, CRLF3, CRTAC1, CRTC3, CSMD1, CSMD2, CSMD3, CSRNP3, CTCF, CTDSPL2, CTNNAL1, CTNND2, CTSB, CTTNBP2, CUL3, CUTA, CX3CL1, CXADR, CYFIP2, CYRIA, DAB1, DACH2, DAPK1, DCAF6, DCBLD1, DCLK2, DCLK3, DCTN2, DCX, DDHD1, DDX24, DDX5, DDX6, DENND1B, DENND2A, DEPTOR, DGKB, DGKD, DGKG, DGKH, DHDDS, DHRSX, DHX9, DIS3, DISC1, DLG2, DLG3, DLGAP1, DLGAP2, DLGAP3, DMRT2, DNAH6, DNAJA1, DNAJC10, DNAJC6, DNER, DNM1L, DNM3, DOCK10, DOCK8, DOCK9, DOK6, DPH6, DPP10, DPP7, DRC11, DRGX, DSCAM, DSCAML1, DST, DTD1, DTWD1, DYM, DYNC1I1, DYNC1I2, DYNC2LI1, DYNLL1, DYNLT5, DYRK4, DYSF, EBF1, EBF2, EBF3, EDA, EEA1, EEF1A1, EEIG2, EFHC1, EFNA5, EFR3B, EGF, EGFLAM, EHBP1, EHD3, EID1, EIF1, EIF3E, EIF4A2, EIF5, ELAPOR1, ELAPOR2, ELAVL2, ELAVL3, ELAVL4, ELL2, ELN, EMC7, EML1, EML5, ENOSF1, ENOX1, ENOX2, ENPP2, ENSA, ENTREP1, EP400, EPB41, EPB41L2, EPB41L3, EPB41L4B, EPHA4, EPHA5, EPHA7, EPHB1, EPN2, EPS15L1, ERBB4, ERBIN, ERC1, ERCC6, ERICH1, ESCO1, ESRRB, ESRRG, EVL, FAIM2, FAM110B, FAM135B, FAM13A, FAM13B, FAM13C, FAM168A, FAM169A, FAM177A1, FAM78B, FANK1, FAR1, FAR2, FAT3, FAT4, FAXDC2, FBN2, FBXL17, FBXL4, FBXL5, FBXO11, FBXO34, FBXO42, FBXW4, FBXW7, FCHSD2, FER, FERMT2, FGD4, FGF1, FGF10, FGF12, FGF13, FGF9, FGFR1, FHAD1, FHIT, FHL1, FHOD3, FIGN, FLRT2, FMN1, FMNL2, FNBP1L, FNDC3A, FNDC4, FOCAD, FOXN3, FOXO1, FRAS1, FRMD4A, FRMD4B, FRMPD1, FRMPD4, FRRS1L, FRY, FSD1L, FSTL1, FTH1, FUBP1, FUT8, FUT9, FXYD5, FXYD6, FXYD7, FYN, G2E3, G3BP2, GAB2, GABARAPL2, GABBR1, GABBR2, GABRA1, GABRA2, GABRA4, GABRB2, GABRB3, GABRG1, GABRG3, GAD1, GAD2, GALNT14, GALNTL6, GALR1, GAREM1, GAS7, GBE1, GCC2, GCNT1, GDF6, GDI1, GEM, GFOD1, GFRA1, GIGYF2, GLB1L3, GLCCI1, GLCE, GLIPR1L1, GLIS1, GLIS3, GLRA2, GLRX3, GLS, GLYATL2, GLYR1, GMCL1, GMPS, GNA14, GNAQ, GNG12, GOLGA3, GOLGA8A, GPATCH2, GPATCH2L, GPC5, GPC6, GPCPD1, GPHN, GPI, GPM6A, GPR137C, GPR158, GPRASP1, GPRASP2, GPX4, GRAMD1B, GRIA1, GRIA2, GRIA3, GRIA4, GRID2, GRIK1, GRIK4, GRIN1, GRIN2B, GRIN3A, GRIN3B, GRINA, GRIP1, GRK3, GRM1, GRM3, GRM5, GRM7, GRM8, GSG1L, GSTT2B, GUCY1A2, GUCY1B1, GULP1, H2AZ1, H3-3A, H3-3B, HACD3, HADHB, HBS1L, HCN1, HCRTR2, HDAC4, HDAC9, HDGFL3, HEATR5A, HECTD1, HELZ, HERC1, HERC3, HGF, HIBADH, HLF, HMBOX1, HMGCLL1, HMGN1, HNRNPK, HNRNPM, HNRNPR, HOOK2, HOXB3, HOXB5, HOXB6, HOXB7, HOXB8, HOXB9, HPCAL1, HPCAL4, HPF1, HRK, HS3ST4, HS3ST5, HS6ST3, HSP90AA1, HSP90AB1, HSP90B1, HSPA12A, HSPA5, HSPA8, HSPB1, HSPH1, HTR2C, HTR4, HTRA1, HYCC1, HYCC2, ID4, IDS, IFIT1, IFT88, IGSF3, IGSF8, IK, IL1RAPL2, IL33, IL7, ILDR2, IMMP1L, INPP4B, INTS9, IPCEF1, IQCJ-SCHIP1, IQGAP1, IQSEC1, IRAK1BP1, ISL1, ISM1, ISOC1, ITGA7, ITGAV, ITGB1, ITGB1BP1, ITGB8, ITM2B, ITM2C, ITPR2, ITSN1, JAK2, JAKMIP3, JARID2, JAZF1, JMJD1C, JPH4, KANK1, KANK4, KANSL1L, KATNAL1, KCNA1, KCNB1, KCNB2, KCNC1, KCNC2, KCND2, KCND3, KCNG1, KCNH1, KCNH5, KCNH7, KCNIP1, KCNJ3, KCNJ6, KCNK10, KCNK2, KCNK3, KCNMA1, KCNMB4, KCNQ1, KCNQ3, KCNQ5, KCNS3, KCNT2, KCTD16, KCTD8, KCTD9, KDM1A, KDM3B, KHDRBS2, KHDRBS3, KIAA0930, KIAA1217, KIAA1549, KIAA1958, KIDINS220, KIF16B, KIF21A, KIF26B, KIF5C, KIFAP3, KIRREL1, KLF7, KLHL23, KLHL5, KMT2A, KMT5B, KRAS, KSR1, KTN1, L2HGDH, LAMP5, LARGE1, LBH, LCORL, LCP1, LDB2, LDLRAD3, LDLRAD4, LGALS1, LGI1, LHFPL3, LHFPL6, LIFR, LIG1, LIMA1, LINC02798, LINGO1, LINGO2, LIX1, LMO3, LMTK1, LMX1B, LNPEP, LONRF2, LPGAT1, LPP, LRFN5, LRMDA, LRP1B, LRPAP1, LRRC1, LRRC3B, LRRC63, LRRC7, LRRC8D, LRRFIP1, LRRN1, LRRTM3, LRRTM4, LSAMP, LSS, LTBP1, LUZP2, LY6H, LYPLAL1, MACROD2, MACROH2A2, MAGEH1, MAGI1, MAMDC2, MAML3, MAN1A2, MAN2A1, MAOB, MAP1B, MAP2, MAP2K5, MAP2K6, MAP3K2, MAP3K5, MAP4, MAP4K4, MAP4K5, MAP6, MAP7, MAP9, MAPKBP1, MAPRE2, MARCHF11, MARCHF3, MARCHF6, MARCHF7, MARCKS, MARK1, MAST2, MAST4, MATN1, MBNL1, MBNL2, MCC, MCF2, MCF2L2, MCTP1, MCU, MDH1, ME3, MEAK7, MECOM, MED12L, MED13L, MEF2A, MEF2C, MEGF11, MEIKIN, METTL22, MGAT4C, MGAT5, MGST1, MGST3, MIA3, MICU1, MID1, MIGA1, MINAR1, MINDY3, MITF, MKLN1, MKX, MLH3, MME, MMP16, MNX1, MOB3B, MORF4L1, MOXD1, MPHOSPH8, MPPED1, MRFAP1, MRPS6, MRRF, MRTFB, MSANTD4, MSI2, MSN, MSRA, MT1X, MTCH1, MTCL3, MTERF1, MTMR1, MTMR3, MTMR6, MTREX, MTSS2, MTUS2, MYH10, MYH14, MYO16, MYO18B, MYO6, MYO9A, MYT1L, N4BP2, N4BP2L1, N4BP2L2, NAALAD2, NAE1, NALF1, NAP1L1, NAP1L3, NAP1L4, NAPB, NAV3, NBAS, NBEA, NBEAL1, NCALD, NCAM2, NCAPG2, NCDN, NCK2, NCKAP5, NCOA2, NCOA3, NCOA7, NCOR1, NCOR2, NDFIP1, NDN, NDNF, NDRG1, NDRG4, NDUFAF2, NDUFB8, NDUFC2, NEBL, NECAB1, NECTIN3, NEFH, NEFL, NEFM, NEGR1, NEK1, NEK10, NELL1, NEMF, NETO1, NETO2, NEXMIF, NF1, NFASC, NFIA, NGRN, NHS, NHSL1, NHSL2, NIPAL2, NIPSNAP3A, NKAIN2, NLGN4Y, NLK, NLRP1, NNT, NOP56, NOS1AP, NOVA1, NPAS1, NPAS3, NPDC1, NPM1, NPPC, NPR3, NPTN, NPTX1, NPY1R, NQO2, NR3C2, NRG1, NRG2, NRG3, NRIP1, NRN1, NRP2, NRXN1, NRXN3, NSD1, NSF, NSG2, NSMAF, NTM, NTRK2, NUCB2, NUCKS1, NUCLEOLIN, NUP210, NWD2, NXPE3, NXPH1, NYAP2, OAZ1, OCIAD1, OGDHL, ONECUT1, ONECUT2, OPRM1, ORC2, ORC3, OSBPL1A, OSBPL3, OSBPL6, OSBPL8, OSBPL9, OSTF1, OTUD7A, OTULIN, OXNAD1, OXR1, P3H2, PACS1, PACSIN2, PAK3, PAK5, PALLD, PALMD, PALS1, PAM, PAN3, PANK3, PAPPA, PARD3, PARD3B, PARP8, PAWR, PAX2, PAX8, PBX1, PBX3, PCBP3, PCDH10, PCDH11Y, PCDH17, PCDH19, PCDH7, PCMTD1, PCNT, PCNX2, PCSK1N, PCSK5, PCYOX1, PDCD4, PDCD6IP, PDE11A, PDE1B, PDE4B, PDE4D, PDE5A, PDE7B, PDGFD, PDIA3, PDIA5, PDK1, PDK4, PDS5A, PDZD2, PDZRN3, PDZRN4, PEBP1, PEG10, PEG3, PENK, PEX5L, PGP, PGRMC1, PHACTR1, PHF20L1, PHIP, PHTF1, PID1, PIK3R3, PIP5K1B, PITPNC1, PITPNM2, PJA2, PKD1L1, PKIA, PKIG, PKNOX2, PKP4, PLA2R1, PLAGL1, PLCB4, PLCE1, PLCH1, PLCL1, PLCXD2, PLCXD3, PLD5, PLEKHA8, PLEKHG1, PLOD2, PLPP1, PLPP4, PLPPR1, PLPPR5, PLS3, PLSCR1, PLXNA2, PLXNA4, PLXNC1, PMEPA1, PMP22, PNISR, PNMA2, PNMA8A, PNMA8B, POLR3G, POU2F1, POU3F2, PPARGC1A, PPARGC1B, PPFIA2, PPFIBP1, PPIA, PPIG, PPIP5K2, PPM1G, PPM1H, PPME1, PPP1R12B, PPP1R16B, PPP1R1C, PPP1R9A, PPP2R2C, PPP3CA, PPP4R3B, PPP4R4, PRCP, PRICKLE2, PRIMA1, PRKACB, PRKAG2, PRKAR1B, PRKCA, PRKCB, PRKD1, PRKDC, PRKG1, PRKG2, PRKN, PRLR, PRMT3, PRNP, PRPH, PRSS12, PRTFDC1, PRUNE2, PSAP, PSD3, PSIP1, PSME4, PTBP2, PTCHD1, PTCHD4, PTEN, PTGDS, PTGER3, PTMA, PTMS, PTPDC1, PTPN3, PTPN4, PTPRA, PTPRD, PTPRE, PTPRF, PTPRG, PTPRN, PTPRO, PTPRR, PTPRT, PTPRZ1, PUM1, PUM3, PVALB, PXDNL, PXK, PXYLP1, PYGB, QDPR, QKI, RAB14, RAB31, RAB3C, RAB3IP, RAC1, RAD21, RAD51B, RAD9A, RADIL, RAI14, RALA, RALGAPA2, RALYL, RAMP1, RANBP3L, RAP1GDS1, RAPGEF5, RAPGEF6, RASA1, RASAL2, RASGRF1, RASGRF2, RBFOX1, RBFOX2, RBFOX3, RBM20, RBM25, RBM4, RBM47, RBMS1, RCAN1, RCN2, RCOR3, RECK, REDIC1, REEP3, RELN, REPS2, RERE, RERG, RET, RFC3, RGS17, RGS7, RGS9, RHBDD2, RHOU, RIMS1, RIMS2, RIMS3, RIN2, RIPK1, RIPOR2, RNASEK, RND3, RNF13, RNF144B, RNF145, RNF152, RNF169, RNF175, RNF180, RNF19A, RNF216, RNLS, ROBO1, RORB, RPH3A, RPL10A, RPL13, RPL13A, RPL15, RPL18, RPL21, RPL24, RPL28, RPL32, RPL34, RPL35, RPL35A, RPL41, RPLP1, RPRD2, RPS13, RPS14, RPS15, RPS17, RPS29, RPS3A, RPS4X, RPS6KA2, RPS6KA3, RPS6KA5, RPS6KC1, RPS8, RPSA, RREB1, RSF1, RTF1, RTN4, RUBCNL, RUFY3, RUNX1T1, RUNX2, RXRG, RYR2, RYR3, S100A10, S100B, S100PBP, SAMD4A, SAMD5, SANBR, SARAF, SASH1, SATB2, SCAI, SCAMP1, SCAPER, SCD5, SCFD2, SCG2, SCG3, SCG5, SCMH1, SCN3A, SCN3B, SCN7A, SCN8A, SCN9A, SCOC, SCP2, SCPEP1, SDK2, SEC11C, SEC62, SEL1L, SEL1L3, SELENOM, SELENOW, SEMA3C, SEMA3D, SEMA3E, SEMA5A, SEMA5B, SEMA6A, SEMA6D, SENP7, SEPTIN10, SEPTIN7, SERINC1, SERINC3, SERPINB9, SERPINI1, SET, SETBP1, SETD7, SEZ6L, SF3B1, SFPQ, SFXN5, SGCD, SGCZ, SGK1, SGMS1, SGSM1, SH3D19, SH3GL3, SH3KBP1, SH3PXD2A, SH3PXD2B, SH3RF1, SH3RF3, SHANK2, SHISA6, SHTN1, SIDT1, SIK2, SIL1, SIPA1L2, SKP1, SLC10A4, SLC10A7, SLC12A5, SLC17A6, SLC1A2, SLC20A2, SLC22A17, SLC22A3, SLC24A3, SLC25A12, SLC25A24, SLC25A37, SLC2A13, SLC30A10, SLC30A6, SLC35F2, SLC38A1, SLC39A11, SLC44A5, SLC46A3, SLC5A3, SLC5A7, SLC5A8, SLC60A1, SLC6A15, SLC6A5, SLC6A7, SLC7A8, SLC8A1, SLC8A3, SLC9A2, SLC9A9, SLCO3A1, SLIT1, SLIT2, SLIT3, SMAD1, SMARCA5, SMCHD1, SMG1, SMYD3, SNCA, SNCAIP, SNRPN, SNTG1, SNTG2, SNX29, SORCS2, SORCS3, SORL1, SPAG17, SPATA13, SPATA6, SPATS2, SPATS2L, SPCS1, SPEN, SPHKAP, SPIDR, SPIN1, SPINT2, SPOCK1, SPOCK2, SPOCK3, SPON1, SPP1, SPRED2, SPTAN1, SPTB, SPTBN1, SPTBN4, SRGAP3, SRP9, SRRM1, SSB, SSR4, SST, ST3GAL1, ST6GALNAC3, ST6GALNAC5, ST7, ST8SIA1, ST8SIA3, ST8SIA5, ST8SIA6, STAG1, STAG2, STARD13, STAT3, STAT4, STAT5B, STIM1, STK17B, STK33, STK39, STMN1, STMN2, STMN3, STON2, STRBP, STRIP2, STRN3, STX12, STX16, STXBP1, STXBP5, SUGP2, SUMF2, SUMO2, SUPT16H, SUPT3H, SV2A, SV2B, SV2C, SYN3, SYNDIG1, SYNE1, SYNPR, SYT1, SYT10, SYT11, SYT14, SYT16, SYT17, SYT2, SYT5, SYTL2, SYTL5, TAC1, TACR3, TAFA2, TAGLN3, TANC1, TARBP1, TARS3, TASP1, TBC1D1, TBC1D4, TBL1X, TBL1XR1, TCEAL2, TCEAL3, TCEAL4, TCERG1L, TCF20, TCF25, TENM1, TENM4, TENT5A, TERF2IP, TESC, TGFBR1, TGFBR3, THRB, THSD4, THSD7A, THSD7B, THUMPD2, THY1, TIAM2, TIMP2, TIMP3, TLL1, TMA7, TMBIM6, TMED8, TMEFF2, TMEM106B, TMEM130, TMEM131L, TMEM132B, TMEM163, TMEM176B, TMEM35A, TMEM47, TMEM59, TMEM59L, TMOD1, TMSB10, TMX4, TNIK, TNKS, TNR, TNRC18, TNRC6C, TNS1, TNS3, TOGARAM2, TOMM20, TOP1, TOP2B, TOX, TOX3, TPD52L1, TPRG1, TRA2B, TRANK1, TRERF1, TRHDE, TRIM36, TRIM44, TRIM9, TRIO, TRMT11, TRPC1, TRPC3, TRPC4, TRPC5, TRPM7, TRPS1, TRRAP, TSC22D2, TSHZ3, TSPAN7, TSPYL1, TSPYL2, TSPYL4, TTBK2, TTC1, TTC28, TTC39B, TTC9B, TTF2, TTL, TTLL11, TTLL7, TUB, TUBB, TUBGCP3, TUSC3, TUT4, TWIST1, TXK, UBB, UBC, UBE2D1, UBE2E2, UBE3A, UBE3C, UBR4, UCN, UGGT2, UNC13B, UNC13C, UNC5C, UNC5D, UNC79, UNC80, URB1, USP11, USP13, USP3, USP40, USP45, USP48, USPL1, UTRN, UTS2, VAMP2, VAT1L, VAV3, VCL, VEZT, VIPR2, VLDLR, VPS13A, VPS13B, VPS35, VPS35L, VPS54, VSTM2A, VSTM2L, VSTM4, VWC2, VWDE, WASF1, WASF3, WASHC4, WDR17, WDR44, WDR59, WDR62, WNK1, WSCD2, WWC2, WWOX, WWP1, XKR4, XPR1, XRCC5, YEATS2, YME1L1, YPEL3, YWHAB, YWHAE, ZBTB16, ZBTB38, ZBTB7C, ZC2HC1A, ZC3H12B, ZC3H13, ZDHHC2, ZDHHC20, ZEB2, ZFHX4, ZFPM2, ZFR2, ZFYVE28, ZIC1, ZMYND11, ZNF106, ZNF189, ZNF207, ZNF25, ZNF277, ZNF318, ZNF33B, ZNF385B, ZNF385D, ZNF462, ZNF483, ZNF516, ZNF519, ZNF532, ZNF536, ZNF540, ZNF577, ZNF608, ZNF69, ZNF697, ZNF718, ZNF736, ZNF737, ZNF804B, ZNF83, ZNRF3, ZPBP
